Paper: PMC12694725
Gene lists read by software from the paper's tables and supplementary files (Rummagene). Names were converted to human gene symbols, whatever the organism studied; row order is not kept.

Column: NRR-21-2040.nxml-Table_1-Unnamed_0
Genes (16): AIF1 FOXP2 GAD2 GFAP ISL1 LHX1 LMX1B NPY OLIG2 P2RY12 SATB1 SLC17A6 SLC17A7 SLC17A8 SOX10 SOX9
